Paper: PMC8563797
Source: Rummagene, which extracts columns of genes from supplementary tables. Genes are given as human symbols even where the study used another organism, and not in the table's order.

Column: 41418_2021_804_MOESM9_ESM.xlsx-Sheet2-Sequence_of_primers_used_for_real-time_PCR
Caption: Human pancreatic cancer cell lines Panc-**1**  Supplementary Table 1
Genes (51): ACTB, ALDOA, ALDOB, ALDOC, ATF1, ENO1, ENO2, ENO3, FBP1, FBP2, G6PC1, GAPDH, GAPDHS, GCK, GPI, HK1, HK2, HK3, IGF1, IGF2BP1, IGF2BP2, IGF2BP3, LDHA, LDHAL6B, LDHB, LDHC, MNT, MPC1, MPC2, MYC, PFKL, PFKM, PFKP, PGAM1, PGAM2, PGK1, PGK2, PKLR, PKM, RARB, RCOR1, RUNX1, SLC2A1, SLC2A2, SLC2A3, YTHDC1, YTHDC2, YTHDF1, YTHDF2, YTHDF3, ZBTB7A
